Source: Rummagene, which extracts columns of genes from supplementary tables. Genes are given as human symbols even where the study used another organism, and not in the table's order.

Genes (89): ABCB1 ABCC4 ABCG2 ACYP2 ADD1 ADRB2 ALDH2 APOA5 ATIC C8orf34 CACNA1S CBR3 CEP72 CETP CFTR CHRNA3 CHRNB2 COL22A1 COMT COQ2 CRHR1 CRHR2 CYP19A1 CYP26A1 CYP2A13 CYP2B6 CYP2C19 CYP2C8 CYP2C9 CYP2D6 CYP2F1 CYP2J2 CYP2R1 CYP2S1 CYP2W1 CYP3A4 CYP3A43 CYP3A5 CYP3A7 CYP4F2 DPYD DRD2 DYNC2H1 EGF EGFR EPHX1 ERCC1 F5 FCGR2A FCGR3A FKBP5 FLT3 GP1BA GRIK4 GSTP1 HMGCR HTR1A HTR2A IFNL3 ITPA KIF6 LPA MC4R NAT2 NEDD4L NQO1 NT5C2 NUDT15 OPRD1 OPRM1 PNPLA3 PRKCA PTGFR PTGS1 RYR1 SCN1A SEMA3C SLC28A3 SLCO1B1 SOD2 TANC1 TCF7L2 TPMT UGT2B10 UMPS VDR VKORC1 XRCC1 YEATS4
Column: pone.0274339.s003.csv--Gene
Caption: SNVs, in 148/152 targeted genes. Details on variant selection can be found in Methods. **S1 File**  Allele frequency table for HARE groups and LAI tracks.In addition to allele frequencies, we provide imputation quality information per site and ethnicity/LAI-track (imputation R2). In the same table we attach PharmGKB annotation per site, where available. In the table we include all sites with imputation R2 > .9 in ANY of the four HARE groups (EUR, AFR, HIS, ASN) for a total of 408 sites. Four sites are multiallelic, thus the table has 412 rows.(CSV)  Click here for additional data file

Genes (83): ABCB1 ABCC4 ABCG2 ACYP2 ADD1 ADRB2 ALDH2 APOA5 ATIC C8orf34 CACNA1S CBR3 CEP72 CETP CFTR CHRNA3 CHRNB2 COL22A1 COMT COQ2 CRHR1 CRHR2 CYP19A1 CYP2A13 CYP2B6 CYP2C19 CYP2C8 CYP2C9 CYP2D6 CYP2F1 CYP2J2 CYP3A4 CYP3A43 CYP4F2 DPYD DRD2 DYNC2H1 EGF EGFR EPHX1 ERCC1 F5 FCGR2A FCGR3A FKBP5 FLT3 GP1BA GRIK4 GSTP1 HMGCR HTR1A HTR2A IFNL3 ITPA KIF6 LPA MC4R NAT2 NEDD4L NQO1 NT5C2 NUDT15 OPRD1 OPRM1 PNPLA3 PRKCA PTGFR PTGS1 RYR1 SCN1A SEMA3C SLC28A3 SLCO1B1 SOD2 TANC1 TCF7L2 TPMT UGT2B10 UMPS VDR VKORC1 XRCC1 YEATS4
Column: pone.0274339.s003.csv--Gene_Symbols

Paper: PMC9956596
